Paper: PMC10068597
Gene lists read by software from the paper's tables and supplementary files (Rummagene). Names were converted to human gene symbols, whatever the organism studied; row order is not kept.

Column: 41392_2023_1350_MOESM1_ESM.docx-2-Target_antigen
Caption: low-dose IL-2, Treg proportions in the peripheral blood decreased in 36.36% of the patients (4/**1**)  Supplementary Fig or Table
Genes (6): BCL2, CD4, CTLA4, ENTPD1, ICOS, IL7R
